Paper: PMC8451144
Gene lists read by software from the paper's tables and supplementary files (Rummagene). Names were converted to human gene symbols, whatever the organism studied; row order is not kept.

Column: 12887_2021_2875_MOESM1_ESM.xlsx-Target_gene_list-GENE
Caption: Additional file 1
Genes (881): SUOX ALMS1 BCKDHB AMN MATR3 COA6 BPGM NDUFAF4 HLA-DQA1 SMPD1 NAGS SUCLA2 ERCC8 AR PRODH PLOD2 BCAT1 CA5A PRPS1 GLDC STT3A AMACR TNFRSF11A CEP164 ALG6 NEFH HSPD1 PGAM2 REEP1 IFT122 NDUFS8 GATM CYP27B1 SLC7A7 PHKB CYP17A1 MRPS34 FAS ACADSB ELAC2 OSMR UROS NDUFAF1 LIPA HCFC1 SLC25A15 HNF4A PAH GLI3 TTR CLDN1 GALNS BCAT2 ERCC4 PRKAG2 NDUFS7 CDKL5 EPM2A ETFA SLC25A20 SYNE1 TPMT UTP4 ACTA1 CPT1A NEK1 DHCR7 HNF1B PPARG ETFB IL31RA HJV NBN PEX12 ABCD4 CPOX LRPPRC XPNPEP3 UNC13D CTH PEX19 SNRPN NPHP4 HSD17B3 CC2D2A PNPLA2 PEX14 TUFM CLN8 ETHE1 TWNK PNPT1 GAMT MGAT2 DNAJB6 RFT1 TREX1 NDUFV1 UQCRQ RYR1 APCS SLC2A2 ATXN2 IDS SLC4A1 ASPA MOCS1 UCHL1 LAMA1 CAPN3 NR4A2 GPHN PDHB SETX HAMP IDH2 TMEM67 CTNS CAVIN1 ALG9 TBP CEP83 TTC19 MYO5A MRPS2 NARS2 DMGDH TRPM6 DOK7 FUCA1 HMGCL ERCC6 ANK1 MCOLN1 GFM2 EMD STXBP2 BCS1L HNF1A COG8 PIEZO1 ABCB11 FKRP POMC NADK2 FH TCAP BCKDHA DAG1 ALG3 ABAT RNASEH2C FECH LYRM4 STIM1 GRHPR RPGRIP1L GNPTG ALG11 COL4A1 NUBPL HADHB ACADVL NDUFS4 NDUFV2 DDC NEU1 SGCB AGA MARS2 NAGLU TDP1 DPM1 EIF2B4 IFT80 BTD MAPKBP1 DPYD GYS1 MCEE PRF1 CYP21A2 VPS13A ALDH6A1 POLD1 SPINK5 ABCA1 AKR1D1 DYNLT2B RPIA PET100 IYD GCK CLN5 SDHD PDSS1 AP1S1 AIFM1 SPG7 KMT2D SLC25A3 MPDU1 DNA2 ALG8 CSF2RB COA5 ACO2 HSD3B7 STT3B FGF14 TMEM165 COX6B1 GCGR GNPTAB CAD HFE IRS1 LPIN1 TNFRSF11B LIPC ATXN3 MFSD8 AUH HCCS CTSD RNASEH1 SERPINA6 MAPT SYNE2 SURF1 POR MTRFR GPD2 BMP2 TRAPPC11 DYM GM2A FAN1 ASAH1 GYS2 PHKA1 HK1 GATA6 ORAI1 PMM2 SACS COG5 PHKG2 TPK1 GNMT PKD2 PSMB8 YARS2 NR0B1 DDOST CBS MTFMT ANKS6 DHFR PCBD1 CYP11B1 GYG1 SLC6A8 ATXN7 COQ8A DNAJC5 TRMT5 SDHB SEC23B ATP7A ACAD8 BEAN1 SERPINA1 HBB COX20 SLC36A2 SLC22A5 PHGDH APOA1 MCCC1 OCRL GAA SLC19A1 TH CLN6 NPC1 CASP10 MPI IDUA COX4I2 MICU1 AHCY NEK8 SUMF1 MTRR TFR2 NDUFAF5 EHHADH NDUFA11 COG4 ATP8B1 ENO3 SDHA PNPLA8 GLUD1 KRT8 LYST GTPBP3 TRMU XK COL9A3 VDR KCNC3 FGF20 CALM1 GPD1 MTO1 MGME1 XRCC4 ANO5 TPP1 DTNBP1 POMGNT1 COX10 GLIS3 WDR19 DPM2 ACADS SDHAF1 SLC6A19 GNE ABCC8 MMACHC CLCN5 KCNA1 QDPR VIPAS39 MMAA CTSF PPM1B OAT PEX5 UBR1 NDUFAF6 FAM111B ZFP57 OCLN ARX SLC37A4 NDUFS6 PGM1 SDHC APOA5 KRT18 IFT81 INPP5E PSAT1 STS EBP MYH14 AKT2 NR5A1 PEX2 SLC2A1 SLCO1B1 PDSS2 HADH HBG2 CEP120 UQCC2 VIL1 KYNU DLAT TMEM70 TRPV4 ALDH4A1 FOLR1 COL6A2 TYMP TPI1 MMAB GPI DARS2 OPA3 GOSR2 CHKB GBA1 GHR GCH1 SGSH LAMA2 CYCS B3GALNT2 KIAA0586 POU1F1 NDUFAF2 MRPS7 SLC3A1 PDHA1 IFT54 INVS CTSA SLC25A26 NGLY1 NDUFAF3 ABHD5 STX11 PKLR CRYAB GLA LARGE1 GNS ATXN1 UQCC3 NPC2 CACNA1A IFT140 APTX TRIM37 AGXT SLC5A1 SERAC1 SCO1 PRNP SLC35C1 DBH HPS6 ADGRG1 ACSF3 ARG1 PDHX ALG13 POPDC1 ATN1 DNAJC19 TIA1 WFS1 ACOX1 PYGL ACOX2 HGD MAN2B1 SUCLG1 RARS2 HPRT1 HNRNPDL LYRM7 NDUFB9 FGA IVD BOLA3 NFU1 SLCO1B3 FMR1 PPT1 HPD MANBA ALDH5A1 LARS1 TIMM8A PCCB UROC1 SPTBN2 GLB1 TACO1 AARS2 DRD4 BLVRA FAH NDUFA10 TJP2 PEX26 MTHFR SKIC3 NPHP1 PEX13 TTN ZMPSTE24 PSAP IRS2 MRPS22 GSN FASTKD2 WT1 ALDOA FTH1 HINT1 ATP13A2 MMADHC FASLG SLC30A10 SCO2 IFT52 ASS1 HMGA1 CALM2 NDN ATP6V0A2 CUBN PRKCG ATP7B POLG2 ABCB7 CLN3 SLC25A13 ACAT1 SLC40A1 MOGS ARMC5 ASL BAG3 FOXG1 COL6A3 CYBB ATM SI POMT2 PNPO HYAL1 RMND1 ABCC2 MPV17 HIBCH NDUFA1 GLYCTK SCN5A CASR KCNJ11 FLNC CDAN1 GBE1 JAG1 TARS2 HPS1 ALDOB AMT SDHAF2 GALC GALE ECM1 HGSNAT DPM3 NPHS2 AP3B1 SPR PREPL TPO ALAS2 MTR GLRX5 VMA22 GCSH TFG NEUROD1 TRNT1 MYF6 SLC17A3 LMNA ALG1 STAT5B MYOT NDUFA9 ACY1 LPL NEB IFT43 ADAMTS13 CPS1 FBP2 PEX6 DCDC2 EIF2B2 PRKAG3 CHCHD10 SGCA HNRNPA2B1 DGUOK MIPEP UPB1 G6PC1 TRIM32 NRXN1 APOE TSFM CYP7B1 HSD11B1 PHKG1 LIMS2 ACADM UQCRB MAT1A NAGA MLYCD SRD5A3 CASQ1 SLC1A3 FBXL4 BAAT AGL C1QBP NR1H4 GALT BLOC1S3 D2HGDH SLC35A2 LAMP2 GCDH TMEM126A EIF2B5 DYSF AASS G6PD FHL1 PKD1 SLC34A1 FOLR2 GMPPB KCNJ10 SLC25A4 CEP19 PLEC DNM2 PEX3 ALPL SLC35A1 TFAM PTEN FTCD PAX4 DOLK HPS4 GALK1 DNM1L OPLAH ATP5F1E NUS1 PDP1 ALG2 IER3IP1 DYNC2I1 GFM1 MAPK8IP1 SOX9 ITPR1 POMT1 DHTKD1 SLC6A20 PFKM ITM2B POLG LIPF NHLRC1 SIL1 VPS33B EIF2B1 GPNMB PLEKHG5 SLC7A9 HSD3B2 SLC46A1 EIF2AK3 ATCAY NNT COX15 TANGO2 FOXRED1 PTPN1 HPS3 ENPP1 DBT SCN4A FMO3 MCCC2 SLC19A2 SBDS DYNC2I2 PHKA2 PEX1 GDF2 EIF2B3 SARS2 COL6A1 TTC21B ARSA SLC30A8 TAT PUS1 SFXN4 NDUFS1 SLC17A5 DIABLO PEX11B SC5D MECP2 APOB CA2 OTC CDKAL1 NDUFA12 PEX7 DYNC2H1 ZNF423 ADA2 COG1 HEXA COQ2 VARS2 ADAMTSL2 GUCY2D HSD17B4 XDH PIK3R1 TTBK2 GGT1 NDUFB3 AGPAT2 ABCG5 POMK FKTN FARS2 NSUN2 GSS MOCS2 DPAGT1 ATPAF2 MTPAP TTPA COG6 RBCK1 PCSK9 KDM6A NDUFA2 ADK COA8 TRMT10C ALG12 TK2 GRN DMD ATP5F1A RNASEH2A SP110 PPP2R2B LMF1 LBR OPA1 APOC2 CYBA PLEKHG4 RRM2B CALM3 CAV3 TXN2 PEPD NPHP3 IBA57 LCAT VCP SLC16A1 CPT2 CYP27A1 RETN RFX6 DHCR24 LYZ IGF2BP2 LIAS LMBRD1 DYNC2LI1 COX14 ALDH7A1 ABCB4 CAV1 TCF7L2 CYC1 IFT172 CLCN7 PCCA PDX1 GLIS2 RHAG HAL AGK HMBS HNRNPA1 ABCG8 NDUFS3 COL2A1 ATXN10 ABCD3 LCT LDHA GUSB INSR MFN2 B3GNT2 GPIHBP1 PC WDR35 GSTZ1 COG7 SGCD MAOA NOTCH2 MPC1 DLD GLUL PNP RPS6KA3 UGT1A1 SRD5A2 VMA12 CNBP SLC25A19 OGDH ACAD9 DPYS PTS FADD B4GALT1 KCNN4 MRPS14 SLC1A1 EARS2 INTU VMA21 UQCRC2 PYGM MRPL44 MMUT C19orf12 SSR4 NDUFS2 HSD17B10 SARDH COQ9 ETFDH MRPS16 SGCG HLCS GFPT1 SFTPB HEXB ITGA7 INS CARS2 PAX6 PEX10 MRPL3 PIGY SPTB LDB3 ISCU DNAI1 HLA-DQB1 LIPT1 LIPE MVK HPS5 PEX16 MYH7 HADHA SRY TRIT1 CRPPA LDLR HARS2 BSCL2 CD36 GFER ARSB PKHD1 MTNR1B FXN L2HGDH EPHX1 PLA2G6 PTPN11 FBP1 SFTPC MICOS13
